Paper: PMC2628676
Source: Rummagene, which extracts columns of genes from supplementary tables. Genes are given as human symbols even where the study used another organism, and not in the table's order.

Column: 1471-2164-10-10.nxml--Gene_Symbol
Caption: factors. The non-cell cycle oocyte/hESC signature was significantly enriched in zinc finger PS : **2**  Genes from the mature oocyte/hESC signature with a Zinc finger domainDPF2GATAD2ALOC730051RCHY1ZC3H13ZC3H15ZCCHC8ZFAND6ZMYM2ZNF131ZNF281ZNF3ZNF330ZNF508ZNF588ZNF84ZNF93ZZZ3
Genes (17): ZNF3 ZC3H15 ZNF107 ZZZ3 NOAZFP ZNF84 ZNF93 GATAD2A DPF2 ZC3H13 RCHY1 ZFAND6 ZMYM2 ADNP2 ZBTB35 ZNF281 ZCCHC8
